Gene lists read by software from the paper's tables and supplementary files (Rummagene). Names were converted to human gene symbols, whatever the organism studied; row order is not kept.

Genes (7): CCN2, COL1A1, COL3A1, FN1, LTBP2, POSTN, RPS18
Column: mmc1.docx-1-Gene_symbol

Genes (680): ABI3BP, ACACB, ACADVL, ACE, ACKR1, ACSL1, ACSS3, ACTA1, ACTN1, ADAM11, ADAM19, ADAMTS10, ADAMTS14, ADAMTS15, ADAMTSL2, ADGRD1, ADH1B, ADORA1, ADORA3, AEBP1, AGRN, AGTR1, AIF1L, AIMP2, ALOX15B, ALOX5AP, ANGPT2, ANK1, ANKRD2, ANKRD24, ANKRD34C, ANTXR1, AOX1, APBB1IP, APCDD1L, APOA1, APOD, APOLTP, AQP3, ARHGAP33, ARHGEF35, ARMC9, ASB4, ASPN, ATOH8, ATP13A3, ATP5MC1, ATP8B1, ATP8B2, AZIN2, B3GALT5, B3GLCT, BCAT1, BCL6B, BEGAIN, BEX1, BGN, BHLHE40, BICD1, BLM, BMAL2, BMP6, BMP7, BMPER, BOLA3, BRINP1, BRSK1, C14orf132, C1QA, C1QB, C1QC, C1QL1, C1QTNF2, C1QTNF5, C1QTNF6, C1QTNF7, C3, C3AR1, C3orf52, CA14, CACNA2D3, CACNB1, CACNB4, CALCOCO2, CAMKK1, CASKIN1, CCDC120, CCDC171, CCDC191, CCDC30, CCDC78, CCDC80, CCN1, CCN2, CCR1, CCR2, CD14, CD163, CD36, CD53, CD5L, CD68, CD84, CDC50B, CDCA3, CDH11, CDHR3, CDR2, CEBPA, CEL, CEP126, CERCAM, CERS1, CFD, CFH, CFTR, CHADL, CHD5, CHDH, CHL1, CHRNA3, CHST6, CIDEC, CLBA1, CLDN11, CLDN22, CLEC4E, CMIP, CNTN3, COL12A1, COL14A1, COL16A1, COL18A1, COL1A1, COL1A2, COL24A1, COL3A1, COL5A1, COL5A2, COL8A1, COL8A2, COLQ, COMP, COQ10A, COQ8A, COQ9, COX7A1, CPA3, CPAMD8, CPLX3, CPM, CPTP, CPXM2, CR1, CRACD, CREB5, CRIP1, CRISPLD1, CSF1R, CTHRC1, CTSC, CTTNBP2, CUBN, CYBB, CYC1, CYP1B1, CYP21A2, CYP4A11, CYP4A22, CYP4B1, CYP4Z1, DACT1, DCHS1, DGKI, DHCR7, DHH, DHRS7C, DIO2, DKK2, DLGAP4, DLL4, DNAH17, DNM1, DOK4, DOK5, DPT, DPYSL3, DUSP6, ECH1, ECHDC3, ECI1, ECM2, EDA2R, EEIG2, EHD3, EIF4EBP1, EML4, ENC1, ENDOG, ENO2, ENPP2, EPHA3, EPN3, ERC2, EREG, ESM1, ETNPPL, ETV4, ETV5, EVC, EXOC3L2, F13A1, F2R, F2RL1, F8, FAAH, FAHD2B, FAM107A, FAM131C, FAM43A, FAM81A, FANCG, FAP, FBXL16, FCER1G, FCGBP, FCN3, FER1L6, FGD2, FGF10, FHL2, FILIP1L, FKBP5, FMNL3, FMOD, FN1, FNDC1, FNDC5, FOLR2, FOXS1, FPR3, FREM1, FREM2, FRZB, FSCN1, GABRD, GALNT15, GALNT16, GALNT5, GAP43, GCSAM, GDF6, GDNF, GEM, GFRA1, GJA5, GLI2, GLI3, GLIS2, GLRX5, GLUL, GMNC, GNB3, GNMT, GPD1, GPR173, GPR3, GPR34, GPR68, GPT2, GPX8, GRB14, GREB1, GRXCR2, GSDMB, GSTM1, HAPLN2, HES4, HHIPL1, HIC1, HIF3A, HK3, HMCN2, HMGCS2, HMOX2, HOPX, HS3ST1, HSD17B14, HSPA2, HTRA1, HYAL4, ICOSLG, IDUA, IER3, IER5L, IFI30, IFI44L, IGFBP2, IGFBP3, IL10RA, IL11, IL18R1, IL1R2, IL33, IL33R, IL7R, ILDR2, INAFM1, INAVA, INHBA, INSYN1, IRX5, IRX6, ISLR, ITGA10, ITGAM, ITGB3, ITGBL1, ITPKA, JCHAIN, KATNIP, KBTBD13, KCNA5, KCNB1, KCNIP2, KCNJ11, KCNK5, KCNN3, KCNT2, KCP, KCTD17, KIAA1549, KIAA1755, KIF3C, KLF5, KLHDC3, KLRD1, KSR1, LAIR1, LCN10, LCN6, LCP1, LEF1, LEFTY2, LEP, LGALS12, LGI3, LIFR, LILRA6, LILRB2, LIMS4, LMAN1L, LOXHD1, LOXL2, LOXL4, LPCAT3, LPIN1, LRRC25, LRRC36, LSAMP, LSP1, LTBP2, LTK, LUM, LYPD1, LYVE1, LYZ, MAFB, MAFK, MALL, MALRD1, MAMDC2, MAN2A2, MAP1A, MARVELD2, MBNL3, MC1R, MCAM, MDK, MED12L, MFAP4, MGAT4C, MGP, MGST1, MICALL2, MID1, MLLT11, MN1, MOXD1, MPEG1, MPHOSPH6, MRC1, MRC2, MRO, MRPL34, MRPL41, MRPS18B, MRPS24, MRPS25, MS4A4A, MS4A6A, MS4A7, MT1A, MT1M, MT1X, MT3, MTHFD1L, MTMR11, MUC22, MXRA5, MXRA8, MYCN, MYH6, MYO1D, MZT2A, NABP1, NALF2, NANOS1, NAP1L3, NBPF14, NBPF26, NCEH1, NCKAP1L, NCS1, NDUFB1, NDUFB10, NDUFB2, NDUFB3, NDUFS3, NEB, NES, NFKB2, NFU1, NGEF, NOX4, NPFF, NPIPA8, NPIPB2, NPPA, NPPB, NPTX2, NRARP, NREP, NRG1, NRK, NSG1, NT5E, NUDT8, NXPH4, OGN, OIT3, OLFML2B, OSBPL10, OSR1, P3H2, P3H3, PABIR3, PACSIN1, PAK1, PARVB, PCDHA10, PCK1, PCNX2, PDLIM4, PDLIM7, PENK, PER2, PFKFB3, PGAM2, PHACTR3, PHLDA1, PI16, PIK3R6, PITX3, PLA2G4F, PLCD4, PLCE1, PLEKHA4, PLEKHF1, PLEKHH2, PLIN1, PLIN2, PLPP3, PLPPR4, PLXDC1, PMEPA1, POSTN, PPIP5K2, PPL, PPP1R1A, PRDX6, PRELID2, PRG4, PRODH, PROM1, PROS1, PRR5L, PRRG4, PRRT2, PRXL2A, PSTPIP2, PTAFR, PTDSS1, PTGER3, PTGIR, PTHLH, PXMP2, RAB31, RAD54L, RAI14, RALGPS2, RAPGEF4, RAPGEF5, RARRES1, RASL11B, RBM47, RBP4, RETSAT, RGR, RGS11, RGS4, RGS9BP, RHBDL3, RHOD, RHOU, RIMS1, RIN1, RNF157, RNF228, RSKR, RSPO2, RTL3, RUNX1, S100A8, S100A9, SACK1B, SACK1F, SAMD11, SAMD14, SAMD5, SAMHD1, SCARA3, SCUBE2, SEC14L5, SELENOP, SEMA5B, SEPTIN6, SERPINA3, SERPINA5, SERPINE2, SERPINI1, SERTAD4, SERTM1, SEZ6L, SEZ6L2, SFRP4, SH3GL2, SH3RF1, SH3RF2, SHB, SHISA3, SHISA8, SIGLEC1, SKIL, SLA, SLAMF6, SLC11A1, SLC15A2, SLC19A3, SLC1A4, SLC20A1, SLC25A10, SLC25A18, SLC29A2, SLC31A2, SLC5A1, SLC6A1, SLCO1C1, SLCO4A1, SMAD7, SMCO1, SMOC2, SNAI3, SNCA, SNCAIP, SOD3, SOX8, SPATA2L, SPHK1, SPMIP1, SPRED3, SRCIN1, SSC5D, SSTR5, STAT4, STC1, STK38L, STMN1, STRADB, SULF1, SV2C, SYTL2, SYTL5, TANC2, TCF21, TENM4, TENT5B, TENT5C, TEX9, TGFB1I1, TGFB2, TGFBR3, THBS2, THBS3, THBS4, THEMIS2, THSD7A, THY1, TIFA, TIMP3, TIMP4, TKTL1, TLR2, TMED3, TMEM119, TMEM132C, TMEM233, TMEM70, TMT1A, TMT1B, TMTC1, TNC, TNFAIP8, TNFRSF11B, TNFRSF13C, TNFRSF4, TNNT3, TOP6BL, TPM3, TPO, TPPP3, TPSAB1, TRANK1, TRIL, TRO, TSPEAR, TST, TTC9, TTLL3, TTLL7, TUBA3D, TUBA3E, TUBA8, TUBB3, TUBB4A, TWIST2, TXNIP, TYROBP, TYW1B, UCHL1, UNC5B, UNC80, UQCRB, USP17L7, VCAN, VEGFC, VEGFD, VIT, VSIG4, VWA5A, WNK3, XAF1, XG, ZBTB16, ZFHX2, ZNF214, ZNF365, ZNF385B, ZNF467, ZSWIM4
Column: mmc3.xlsx-Sheet1-Suppremental_Table_3_Related_to_Figure_1_and_2_Differentially_Expressed_Genes_in_cardiac_AL_amyloidosis_cAL_vs_healthy_control_HC

Genes (681): ABI3BP, ACACB, ACADVL, ACE, ACKR1, ACSL1, ACSS3, ACTA1, ACTN1, ADAM11, ADAM19, ADAMTS10, ADAMTS14, ADAMTS15, ADAMTSL2, ADGRD1, ADH1B, ADORA1, ADORA3, AEBP1, AGRN, AGTR1, AIF1L, AIMP2, ALOX15B, ALOX5AP, ANGPT2, ANK1, ANKRD2, ANKRD24, ANKRD34C, ANTXR1, AOX1, APBB1IP, APCDD1L, APOA1, APOD, APOLTP, AQP3, ARHGAP33, ARHGEF35, ARMC9, ASB4, ASPN, ATOH8, ATP13A3, ATP5MC1, ATP8B1, ATP8B2, AZIN2, B3GALT5, B3GLCT, BCAT1, BCL6B, BEGAIN, BEX1, BGN, BHLHE40, BICD1, BLM, BMAL2, BMP6, BMP7, BMPER, BOLA3, BRINP1, BRSK1, C14orf132, C1QA, C1QB, C1QC, C1QL1, C1QTNF2, C1QTNF5, C1QTNF6, C1QTNF7, C3, C3AR1, C3orf52, CA14, CACNA2D3, CACNB1, CACNB4, CALCOCO2, CAMKK1, CASKIN1, CCDC120, CCDC171, CCDC191, CCDC30, CCDC78, CCDC80, CCN1, CCN2, CCR1, CCR2, CD14, CD163, CD36, CD53, CD5L, CD68, CD84, CDC50B, CDCA3, CDH11, CDHR3, CDR2, CEBPA, CEL, CEP126, CERCAM, CERS1, CFD, CFH, CFTR, CHADL, CHD5, CHDH, CHL1, CHRNA3, CHST6, CIDEC, CLBA1, CLDN11, CLDN22, CLEC4E, CMIP, CNTN3, COL12A1, COL14A1, COL16A1, COL18A1, COL1A1, COL1A2, COL24A1, COL3A1, COL5A1, COL5A2, COL8A1, COL8A2, COLQ, COMP, COQ10A, COQ8A, COQ9, COX7A1, CPA3, CPAMD8, CPLX3, CPM, CPTP, CPXM2, CR1, CRACD, CREB5, CRIP1, CRISPLD1, CSF1R, CTHRC1, CTSC, CTTNBP2, CUBN, CYBB, CYC1, CYP1B1, CYP21A2, CYP4A11, CYP4A22, CYP4B1, CYP4Z1, DACT1, DCHS1, DGKI, DHCR7, DHH, DHRS7C, DIO2, DKK2, DLGAP4, DLL4, DNAH17, DNM1, DOK4, DOK5, DPT, DPYSL3, DUSP6, ECH1, ECHDC3, ECI1, ECM2, EDA2R, EEIG2, EHD3, EIF4EBP1, EML4, ENC1, ENDOG, ENO2, ENPP2, EPHA3, EPN3, ERC2, EREG, ESM1, ETNPPL, ETV4, ETV5, EVC, EXOC3L2, F13A1, F2R, F2RL1, F8, FAAH, FAHD2B, FAM107A, FAM131C, FAM43A, FAM81A, FANCG, FAP, FBXL16, FCER1G, FCGBP, FCN3, FER1L6, FGD2, FGF10, FHL2, FILIP1L, FKBP5, FMNL3, FMOD, FN1, FNDC1, FNDC5, FOLR2, FOXS1, FPR3, FREM1, FREM2, FRZB, FSCN1, GABRD, GALNT15, GALNT16, GALNT5, GAP43, GCSAM, GDF6, GDNF, GEM, GFRA1, GJA5, GLI2, GLI3, GLIS2, GLRX5, GLUL, GMNC, GNB3, GNMT, GPD1, GPR173, GPR3, GPR34, GPR68, GPT2, GPX8, GRB14, GREB1, GRXCR2, GSDMB, GSTM1, HAPLN2, HES4, HHIPL1, HIC1, HIF3A, HK3, HMCN2, HMGCS2, HMOX2, HOPX, HS3ST1, HSD17B14, HSPA2, HTRA1, HYAL4, ICOSLG, IDUA, IER3, IER5L, IFI30, IFI44L, IGFBP2, IGFBP3, IL10RA, IL11, IL18R1, IL1R2, IL33, IL33R, IL7R, ILDR2, INAFM1, INAVA, INHBA, INSYN1, IRX5, IRX6, ISLR, ITGA10, ITGAM, ITGB3, ITGBL1, ITPKA, JCHAIN, KATNIP, KBTBD13, KCNA5, KCNB1, KCNIP2, KCNJ11, KCNK5, KCNN3, KCNT2, KCP, KCTD17, KIAA1549, KIAA1755, KIF3C, KLF5, KLHDC3, KLRD1, KSR1, LAIR1, LCN10, LCN6, LCP1, LEF1, LEFTY2, LEP, LGALS12, LGI3, LIFR, LILRA6, LILRB2, LIMS4, LMAN1L, LOXHD1, LOXL2, LOXL4, LPCAT3, LPIN1, LRRC25, LRRC36, LSAMP, LSP1, LTBP2, LTK, LUM, LYPD1, LYVE1, LYZ, MAFB, MAFK, MALL, MALRD1, MAMDC2, MAN2A2, MAP1A, MARVELD2, MBNL3, MC1R, MCAM, MDK, MED12L, MFAP4, MGAT4C, MGP, MGST1, MICALL2, MID1, MLLT11, MN1, MOXD1, MPEG1, MPHOSPH6, MRC1, MRC2, MRO, MRPL34, MRPL41, MRPS18B, MRPS24, MRPS25, MS4A4A, MS4A6A, MS4A7, MT1A, MT1M, MT1X, MT3, MTHFD1L, MTMR11, MUC22, MXRA5, MXRA8, MYCN, MYH6, MYO1D, MZT2A, NABP1, NALF2, NANOS1, NAP1L3, NBPF14, NBPF26, NCEH1, NCKAP1L, NCS1, NDUFB1, NDUFB10, NDUFB2, NDUFB3, NDUFS3, NEB, NES, NFKB2, NFU1, NGEF, NOX4, NPFF, NPIPA8, NPIPB2, NPPA, NPPB, NPTX2, NRARP, NREP, NRG1, NRK, NSG1, NT5E, NUDT8, NXPH4, OGN, OIT3, OLFML2B, OSBPL10, OSR1, P3H2, P3H3, PABIR3, PACSIN1, PAK1, PAK6, PARVB, PCDHA10, PCK1, PCNX2, PDLIM4, PDLIM7, PENK, PER2, PFKFB3, PGAM2, PHACTR3, PHLDA1, PI16, PIK3R6, PITX3, PLA2G4F, PLCD4, PLCE1, PLEKHA4, PLEKHF1, PLEKHH2, PLIN1, PLIN2, PLPP3, PLPPR4, PLXDC1, PMEPA1, POSTN, PPIP5K2, PPL, PPP1R1A, PRDX6, PRELID2, PRG4, PRODH, PROM1, PROS1, PRR5L, PRRG4, PRRT2, PRXL2A, PSTPIP2, PTAFR, PTDSS1, PTGER3, PTGIR, PTHLH, PXMP2, RAB31, RAD54L, RAI14, RALGPS2, RAPGEF4, RAPGEF5, RARRES1, RASL11B, RBM47, RBP4, RETSAT, RGR, RGS11, RGS4, RGS9BP, RHBDL3, RHOD, RHOU, RIMS1, RIN1, RNF157, RNF228, RSKR, RSPO2, RTL3, RUNX1, S100A8, S100A9, SACK1B, SACK1F, SAMD11, SAMD14, SAMD5, SAMHD1, SCARA3, SCUBE2, SEC14L5, SELENOP, SEMA5B, SEPTIN6, SERPINA3, SERPINA5, SERPINE2, SERPINI1, SERTAD4, SERTM1, SEZ6L, SEZ6L2, SFRP4, SH3GL2, SH3RF1, SH3RF2, SHB, SHISA3, SHISA8, SIGLEC1, SKIL, SLA, SLAMF6, SLC11A1, SLC15A2, SLC19A3, SLC1A4, SLC20A1, SLC25A10, SLC25A18, SLC29A2, SLC31A2, SLC5A1, SLC6A1, SLCO1C1, SLCO4A1, SMAD7, SMCO1, SMOC2, SNAI3, SNCA, SNCAIP, SOD3, SOX8, SPATA2L, SPHK1, SPMIP1, SPRED3, SRCIN1, SSC5D, SSTR5, STAT4, STC1, STK38L, STMN1, STRADB, SULF1, SV2C, SYTL2, SYTL5, TANC2, TCF21, TENM4, TENT5B, TENT5C, TEX9, TGFB1I1, TGFB2, TGFBR3, THBS2, THBS3, THBS4, THEMIS2, THSD7A, THY1, TIFA, TIMP3, TIMP4, TKTL1, TLR2, TMED3, TMEM119, TMEM132C, TMEM233, TMEM70, TMT1A, TMT1B, TMTC1, TNC, TNFAIP8, TNFRSF11B, TNFRSF13C, TNFRSF4, TNNT3, TOP6BL, TPM3, TPO, TPPP3, TPSAB1, TRANK1, TRIL, TRO, TSPEAR, TST, TTC9, TTLL3, TTLL7, TUBA3D, TUBA3E, TUBA8, TUBB3, TUBB4A, TWIST2, TXNIP, TYROBP, TYW1B, UCHL1, UNC5B, UNC80, UQCRB, USP17L7, VCAN, VEGFC, VEGFD, VIT, VSIG4, VWA5A, WNK3, XAF1, XG, ZBTB16, ZFHX2, ZNF214, ZNF365, ZNF385B, ZNF467, ZSWIM4
Column: mmc3.xlsx-Sheet1-Unnamed_8

Genes (351): ABCG2, ACE, ACSM3, ACTA1, ADAM19, ADAMTS14, ADGRA2, ADGRL3, ADRA1D, AFAP1, AIF1L, ALDH1A2, ALPL, ANKRD2, ANKRD29, ANKRD33B, ANXA3, AOX1, APLNR, APOA1, APOB, ARFGEF3, ARHGEF35, ARSJ, ASB11, ASIC1, ASPA, ASPN, ATP2B4, ATRNL1, AZGP1, B3GALT5, BEGAIN, BGN, BLM, BOC, BTN3A1, C1QB, C1QC, C1QTNF2, C1QTNF7, C21orf91, CA14, CA3, CACNA1H, CACNA2D2, CAPN5, CAPN6, CARNS1, CASP1, CBS, CCDC171, CCDC68, CCDC80, CCL5, CCNQ, CD163, CD163L1, CD38, CD83, CENPA, CFTR, CHDH, CHL1, CHST9, CILP, CIMAP1B, CKB, CLEC11A, CLU, COL12A1, COL14A1, COL15A1, COL16A1, COL24A1, COL8A1, COLEC11, COLQ, COQ10A, CPAMD8, CPE, CPXM2, CREB5, CRIPTO, CRISPLD1, CRISPLD2, CRLF1, CSDC2, CX3CL1, CXCL10, CXCL14, CXCL9, CYP4A11, CYP4B1, CYS1, DACT1, DCBLD2, DCHS1, DDAH1, DDAH2, DIO2, DIRAS3, DNAAF3, DPT, DPYSL3, DTX4, DUSP6, EDA2R, EDNRB, EEIG2, EFCC1, EIF4EBP1, ENPP2, ERC2, ETNPPL, EXT1, F10, F13A1, F2R, F8, FAM107A, FAM78B, FAP, FBLN1, FBN3, FBXO39, FCN3, FHAD1, FLRT2, FLVCR2, FN1, FNDC1, FREM1, FRZB, FSCN1, FZD1, GADD45A, GADD45G, GALNT15, GALNT5, GEM, GLI1, GLI2, GLP1R, GLUL, GNB3, GNLY, GNMT, GPAT2, GPD1L, GPX3, GSDMB, GSG1L, HAAO, HEPH, HIF3A, HLA-DPB1, HLA-DRA, HMCN2, HMOX2, HPR, HSPA1A, HSPB1, IER3, IFT43, IGSF1, IGSF10, IL18R1, IL1RAP, IL32, IL33, IL33R, ILDR2, INHBA, ISLR, ITGAL, ITGBL1, ITIH5, ITLN1, KCNB1, KCNIP2, KCNN3, KCNS3, KCP, KIAA1549, KIAA1755, KIT, KLRD1, LCN10, LCN6, LGI3, LMX1B, LRRN4CL, LRTM3, LSP1, LUM, LYVE1, MAEL, MAMDC2, MAOA, MARCKS, MARK3, MATN2, MDK, MED12L, MFAP4, MID1, MLLT11, MME, MMP16, MOXD1, MRC1, MRC2, MRPS25, MTFP1, MUSK, MXRA5, MZT2A, NAP1L3, NCS1, NES, NGF, NPIPA9, NPTX2, NREP, NRK, NRXN2, NSG1, NT5E, NTM, OGDHL, OGN, OLFML1, OLFML2B, P3H2, P3H3, PARVB, PCDH15, PCNT, PCOLCE, PENK, PER2, PERM1, PHLDA1, PHLDB2, PI16, PKP1, PLCD4, PLCE1, PLEKHA7, PLEKHB1, PLIN5, PLLP, PLPPR4, PLXDC1, PRIMA1, PRODH, PROS1, PRRG3, PRRG4, PTGFRN, PTH1R, PTN, PTPRH, PXMP2, PXYLP1, RGL3, RHBDL3, RIPOR3, ROBO1, RPS10-NUDT3, S100A9, SACK1B, SACS, SBK2, SCAMP5, SCARA3, SCGN, SCUBE2, SEMA5B, SERPINA3, SERPINE2, SERTAD4, SEZ6L, SFRP4, SH3BGR, SHISA3, SLC11A1, SLC16A2, SLC24A2, SLC27A6, SLC2A10, SLC6A1, SLC7A8, SLC9C1, SLCO4A1, SLCO4C1, SLIT2, SMOC2, SNCAIP, SPMIP1, SPN, SPON2, SSC5D, ST6GALNAC3, STAT4, STK38L, STYXL2, SULF1, SYCP3, SYN2, SYT13, SYTL2, TANC2, TBX3, TDRD9, TENM4, TENT5B, TFRC, TGFB2, THBS2, THY1, TIAM1, TIAM2, TIMP3, TIMP4, TLL2, TMEM119, TMEM151B, TMEM178B, TMEM74, TMT1B, TMTC1, TNC, TNFRSF11B, TNXB, TPM3, TRIL, TSC22D2, TSPAN5, TUBA3D, TUBA3E, TUFT1, VIT, VSIG4, WEE1, WNT6, WNT9A, XPO4, ZDHHC14, ZFHX4
Column: mmc4.xlsx-Sheet1-Suppremental_Table_4_Related_to_Figure_2B_and_2D_Differentially_Expressed_Genes_in_non-AL_heart_failure_HF_vs_healthy_control_HC; mmc4.xlsx-Sheet1-Unnamed_8

Genes (70): ABCC6, ABTB3, ACVR1C, ADIPOQ, ANKRD2, APBB1IP, C1QA, C1QC, C3, CCR2, CD14, CD163, CD163L1, CD209, CD84, CEBPA, CFD, CHST6, CIDEC, CLDN14, CNTFR, CPA3, CPXM1, CRLF1, CSF1R, DKK2, DLK1, FCGR2B, FOLR2, GJA5, GPAM, GPD1, GSG1L, GSTM1, HLA-DQA1, HMGCS2, ISOC1, KANK4, LEP, LGALS12, LSAMP, LYVE1, MGST1, MRC1, MS4A4A, MS4A6A, MYL7, PCK1, PEG10, PI15, PLIN1, PMEPA1, PPP1R1A, PRG4, RBP4, RSPO2, SCD, SEC14L5, SH3GL2, SIGLEC1, SLC19A3, SOCS1, SORCS2, THRSP, TMEM74, TPSAB1, TPSB2, TRARG1, USP35, ZNF385B
Column: mmc5.xlsx-Sheet1-Suppremental_Table_5_Related_to_Figure_2C_and_2D_Differentially_Expressed_Genes_in_cardiac_AL_amyloidosis_cAL_vs_non-AL_heart_failure_HF; mmc5.xlsx-Sheet1-Unnamed_8

Genes (172): ABCC6, ABTB3, ACP5, ADAM11, ADAM28, AGTR1, ALOX5AP, ANK1, ANKRD2, ANKRD24, ANKRD63, AOX1, APBB1IP, APOD, AQP10, ARHGEF4, ARMC9, ATP5MC1, AZIN2, B3GLCT, BMP7, BRINP3, C1QA, C1QB, C1QC, C1QTNF6, C3, C3AR1, CA14, CACNA2D3, CCDC191, CCDC30, CCR1, CCR2, CCR5, CD14, CD163, CD209, CD53, CD68, CD84, CFD, CHST6, CLDN14, COMP, CPA3, CPM, CR1, CSF1R, CST2, CTSC, CTTNBP2, CYBB, CYTIP, DDTL, DHH, DHRS7C, DKK2, DLK1, ECH1, ECHDC3, FAP, FCER1G, FCGR2B, FER1L6, FGD2, FGF10, FOLR2, FPR1, GABRD, GFRA1, GJA5, GPR173, GREB1, GSTM1, HADHB, HMGCS2, HOPX, HS6ST3, IFI30, IGFBP2, IGFBP3, IKZF3, IL10RA, IL11, INHA, ITGA10, ITGAM, ITGB2, ITPKA, KANK4, KCTD17, LAIR1, LAPTM5, LCP1, LEFTY2, LSAMP, LYVE1, LYZ, MAFB, MESP1, MGST1, MINAR1, MOV10L1, MPEG1, MRC1, MS4A4A, MS4A6A, MS4A7, MSR1, MT3, MTTP, NCKAP1L, NGEF, NOX4, NRG3, OSR1, OTULINL, PCDHA12, PCDHA6, PDE11A, PKD2L2, PLA2G4F, PLEKHA4, PMEPA1, PODNL1, PPP1R1A, PRG4, PRKCB, PSTPIP2, PTAFR, PTDSS1, PTPRQ, RAPGEF4, RBM47, RNASE6, RNF228, RSPO2, S100A9, SAXO2, SCML4, SFRP1, SH3GL2, SHISAL1, SIGLEC1, SLA, SLAMF6, SLAMF8, SLC16A10, SLC5A1, SLCO1C1, SOCS1, SPRED3, STXBP2, SV2C, TCF24, TEX9, THEMIS, TLR2, TMEM132C, TMEM278, TNFRSF13C, TPSAB1, TPSB2, TRARG1, TUBB3, TYROBP, USP17L7, VENTX, VIT, ZNF385B, ZSWIM4
Column: mmc6.xlsx-Sheet1-Suppremental_Table_6_Related_to_Figure_2F_and_2G_Differentially_Expressed_Genes_in_cardiac_AL_amyloidosis_cAL_vs_non-AL_heart_failure_HF_vs_healthy_control_HC

Genes (171): ABCC6, ABTB3, ACP5, ADAM11, ADAM28, AGTR1, ALOX5AP, ANK1, ANKRD2, ANKRD24, ANKRD63, AOX1, APBB1IP, APOD, AQP10, ARHGEF4, ARMC9, ATP5MC1, AZIN2, B3GLCT, BMP7, BRINP3, C1QA, C1QB, C1QC, C1QTNF6, C3, C3AR1, CA14, CACNA2D3, CCDC191, CCDC30, CCR1, CCR2, CCR5, CD14, CD163, CD209, CD53, CD68, CD84, CFD, CHST6, CLDN14, COMP, CPA3, CPM, CR1, CSF1R, CST2, CTSC, CTTNBP2, CYBB, CYTIP, DDTL, DHH, DHRS7C, DKK2, DLK1, ECH1, ECHDC3, FAP, FCER1G, FCGR2B, FER1L6, FGD2, FGF10, FOLR2, FPR1, GABRD, GFRA1, GJA5, GPR173, GREB1, GSTM1, HADHB, HMGCS2, HOPX, HS6ST3, IFI30, IGFBP2, IGFBP3, IKZF3, IL10RA, IL11, INHA, ITGA10, ITGAM, ITGB2, ITPKA, KANK4, KCTD17, LAIR1, LAPTM5, LCP1, LEFTY2, LSAMP, LYVE1, LYZ, MAFB, MESP1, MGST1, MINAR1, MOV10L1, MPEG1, MRC1, MS4A4A, MS4A6A, MS4A7, MSR1, MT3, MTTP, NCKAP1L, NGEF, NOX4, NRG3, OSR1, OTULINL, PCDHA12, PCDHA6, PDE11A, PKD2L2, PLA2G4F, PLEKHA4, PMEPA1, PODNL1, PPP1R1A, PRG4, PRKCB, PSTPIP2, PTAFR, PTDSS1, PTPRQ, RAPGEF4, RBM47, RNASE6, RSPO2, S100A9, SAXO2, SCML4, SFRP1, SH3GL2, SHISAL1, SIGLEC1, SLA, SLAMF6, SLAMF8, SLC16A10, SLC5A1, SLCO1C1, SOCS1, SPRED3, STXBP2, SV2C, TCF24, TEX9, THEMIS, TLR2, TMEM132C, TMEM278, TNFRSF13C, TPSAB1, TPSB2, TRARG1, TUBB3, TYROBP, USP17L7, VENTX, VIT, ZNF385B, ZSWIM4
Column: mmc6.xlsx-Sheet1-Unnamed_6

Paper: PMC13546838
